Paper: PMC11906636
Source: Rummagene, which extracts columns of genes from supplementary tables. Genes are given as human symbols even where the study used another organism, and not in the table's order.

Column: 41467_2025_57402_MOESM1_ESM.pdf-0-Gene_name
Genes (12): GDPD3, GDPD1, GDPD5, CHPT1, GDPD4, CHKA, PNPLA6, GPCPD1, PCYT1A, DSC3, GDE1, GDPD2

Column: 41467_2025_57402_MOESM1_ESM.pdf-1-TaqMan_probes_primers
Genes (25): DGAT1, PNPLA7, GPAT4, GDPD5, AGPAT2, AGPAT1, GAPDH, GDE1, CHKB, BHMT, DSC3, GPCPD1, MAT1A, HPRT1, LPIN1, CHPT1, MAT2A, CHKA, LPIN2, GPAT3, PNPLA6, PCYT1A, AHCY, DGAT2, LPIN3
